Paper: PMC7246395
Gene lists read by software from the paper's tables and supplementary files (Rummagene). Names were converted to human gene symbols, whatever the organism studied; row order is not kept.

Column: IJG2020-2420976.nxml--Female
Caption: Gb. The number of reads in the 40 samples varied from 2,186,096 to 6,742,116 (**Table 1**)  Samples of Eucommia ulmoides used for ddRAD-seq and summary of ddRAD-seq analysis for each sampleF1F2F3F4F5F6F7F8F9F10F11F12F13F14F15F16F17F18F19F20
Genes (11): F11 ATP5PF MAMLD1 F10 F2 F3 F12 F8 F7 F5 F9
